Paper: PMC12672548 (part 2 of 2)
Source: Rummagene, which extracts columns of genes from supplementary tables. Genes are given as human symbols even where the study used another organism, and not in the table's order.

Column: Table2.xlsx-Soma_limma_oldVSYoung_ICU-EntrezGeneSymbol
Genes (7): AFM, AKR7A2, CD177, CNDP1, IGFALS, KLKB1, KNG1

Column: Table5.xlsx-MS_limma_infVScontrol-gene_symbol
Genes (154): ACTB, ACTC1, ADA2, ADAMTS13, ADH1B, AFM, AHSG, ALDOA, ANGPTL3, APOA1, APOA2, APOA4, APOM, B2M, B4GALT1, BASP1, BFSP2, BLMH, C1orf56, C9, CALM1, CAT, CD14, CD163, CETP, CFAP58, CFL1, CFP, CHI3L1, CLEC3B, CNDP1, COL18A1, CRELD1, CRISP3, CRP, CRTAC1, CST3, CSTA, CTSD, CTSV, DCD, DSP, EIF5AL1, F12, F13A1, FAM184A, FBLN5, FETUB, FGA, FGB, FGG, FGL1, FGL2, FLG2, FTL, GALNT2, GAPDH, GGH, GLRX, GM2A, GOLM1, GPI, GPLD1, GRN, GSN, HGFAC, HLA-C, HP, HRG, HSP90B1, HSPA8, ICAM1, IGFBP4, IGFBP7, ITGA2B, ITIH1, ITIH2, ITIH3, JUP, KIT, KLKB1, KRT1, KRT10, KRT14, KRT2, KRT5, KRT6A, KRT78, KRT9, LAMB1, LBP, LCP1, LDHB, LRG1, MMRN1, MPO, MRC1, MSN, MYH9, NID1, NUCB1, ORM1, ORM2, PARK7, PCYOX1, PEBP1, PFN1, PGK1, PGLYRP2, PIP, PON1, PON3, PPIA, PRKCSH, PRSS1, PSAP, PSG1, PSMA1, PTPRF, PTPRG, RAP1B, RBP4, RNASE4, S100A12, S100A8, S100A9, SAA2, SERPINA1, SERPINA3, SERPINA4, SERPINA5, SERPINE1, SFTPB, SLPI, SOD1, SPP1, STK10, TALDO1, TIMP1, TKT, TMSB4X, TNC, TPI1, TTR, TUBA1A, TXN, UBA52, VCAM1, VCL, VSIG4, VWF, WARS1, WFDC2, YWHAZ

Column: Table5.xlsx-MS_limma_no_ICUvsHC-gene_symbol
Genes (112): ACTB, ACTC1, ADA2, AFM, AHSG, ANGPTL3, APOA1, APOA2, APOA4, APOM, B2M, B4GALT1, BASP1, BFSP2, BLMH, C1orf56, C9, CALM1, CD14, CETP, CFAP58, CFL1, CFP, CLEC3B, CNDP1, CRELD1, CRP, CRTAC1, CST3, CSTA, CTSD, DCD, DSG1, DSP, FAM184A, FBLN5, FGA, FGB, FGG, FGL1, FGL2, FLG2, GALNT2, GAPDH, GGH, GLRX, GM2A, GOLM1, GPI, GPLD1, GRN, GSN, HLA-C, HP, ICAM1, IGFBP4, IGFBP7, ITGA2B, ITIH2, ITIH3, JUP, KIT, KRT1, KRT10, KRT14, KRT2, KRT5, KRT6A, KRT78, KRT9, LBP, LCP1, LDHB, LRG1, MMRN1, MRC1, MYH9, NID1, NUCB1, ORM1, ORM2, PARK7, PFN1, PGK1, PGLYRP2, PIP, PPIA, PRSS1, PSAP, PTPRF, PTPRG, RAP1B, RNASE4, S100A8, S100A9, SAA2, SERPINA3, SERPINA4, SERPINA5, SFTPB, SLPI, SPP1, TIMP1, TNC, TTR, TUBA1A, UBA52, VCAM1, VCL, VWF, WARS1, YWHAZ

Column: Table5.xlsx-MS_limma_ICUvsHC-gene_symbol
Genes (172): ACTB, ACTC1, ADA2, ADAMTS13, ADH1B, AFM, AHSG, ALDH1A1, ALDOA, ANGPTL3, APOA1, APOA2, APOA4, APOD, APOH, APOM, ASGR2, ATRN, B2M, B4GALT1, BASP1, BCHE, BFSP2, BHMT, BLMH, C1orf56, C9, CALM1, CALR, CAT, CD14, CD163, CETP, CFAP58, CFL1, CFP, CHI3L1, CLEC3B, CNDP1, COL18A1, COL1A1, CRELD1, CRISP3, CRP, CRTAC1, CST3, CSTA, CTSD, CTSV, DCD, DCXR, DSP, EIF5AL1, F12, F13A1, F13B, FAM184A, FBLN5, FETUB, FGA, FGB, FGG, FGL1, FGL2, FLG2, FTL, GALNT2, GAPDH, GGH, GLRX, GM2A, GOLM1, GPI, GPLD1, GRN, GSN, H2BC18, HGFAC, HLA-C, HP, HRG, HSP90B1, HSPA8, ICAM1, IGFBP3, IGFBP4, IGFBP7, INPP5D, ITGA2B, ITIH1, ITIH2, ITIH3, JUP, KIT, KLKB1, KRT1, KRT10, KRT14, KRT2, KRT5, KRT6A, KRT78, KRT9, LAMB1, LBP, LCP1, LDHB, LILRA3, LRG1, LTA4H, MMRN1, MPO, MRC1, MSN, NID1, NUCB1, ORM1, ORM2, PARK7, PCYOX1, PEBP1, PFN1, PGK1, PGLYRP2, PIP, PON1, PON3, PPIA, PRDX1, PRKCSH, PRSS1, PSAP, PSG1, PSMA1, PSMA7, PTPRF, PTPRG, RAP1B, RBP4, RNASE4, S100A12, S100A8, S100A9, SAA2, SERPINA1, SERPINA3, SERPINA4, SERPINA5, SERPINE1, SFTPB, SLPI, SOD1, SPP1, STK10, SVEP1, TALDO1, TF, TIMP1, TKT, TNC, TPI1, TTR, TXN, UBA52, UGP2, VCAM1, VCL, VSIG4, VWF, WARS1, WFDC2, YWHAZ

Column: Table6.xlsx-Sheet_1-Unnamed_3
Genes (667): A1BG, A2M, ACAA1, ACADM, ACAT1, ACAT2, ACE, ACLY, ACO1, ACTN1, ACTN4, ACY1, ADA2, ADAMTS13, ADH1A, ADH1B, ADH1C, ADH4, ADH5, ADH6, ADIPOQ, AFM, AGT, AGXT, AHCY, AHSG, AK2, AKR1A1, ALAD, ALB, ALCAM, ALDH1A1, ALDH2, ALDH5A1, ALDOA, ALDOB, ALDOC, ALPL, AMBP, ANG, ANGPTL3, ANPEP, ANXA1, ANXA2, ANXA5, ANXA7, AOC3, APCS, APMAP, APOA1, APOA2, APOA4, APOB, APOC1, APOC2, APOC3, APOD, APOE, APOF, APOH, APOL1, APOL2, APOM, APP, ARF3, ARG1, ARHGAP1, ARHGAP45, ARHGDIB, ARPC2, ARPC5, ART3, ASGR2, ASL, ATF6, ATP2A3, ATP5F1B, ATRN, AZGP1, B2M, B4GALT1, BASP1, BCAP31, BCHE, BHMT2, BIN2, BLMH, BLVRB, BPGM, BPIFB1, BST1, BTD, C1QC, C1QTNF3, C1R, C1RL, C1S, C1orf56, C2, C3, C4BPA, C4BPB, C5, C6, C7, C8G, C9, CA1, CA2, CA3, CALD1, CALR, CAMP, CANX, CAP1, CAPZA1, CAPZB, CARS1, CASP14, CASS4, CAST, CAT, CBS, CCL14, CCL5, CCT8, CD109, CD14, CD163, CD226, CD36, CD44, CD55, CD59, CD5L, CD9, CD93, CDC42, CDH1, CDH13, CDH2, CDH5, CDSN, CES1, CETP, CFB, CFD, CFH, CFHR1, CFHR2, CFHR3, CFHR4, CFHR5, CFI, CFL1, CFP, CGB3, CHGA, CHI3L1, CHL1, CKM, CLEC3B, CLIC1, CLSTN1, CLTC, CLU, CLYBL, CNDP1, CNDP2, CNN2, CNTN1, CNTN3, COL18A1, COL1A1, COL6A1, COL6A3, COLEC10, COLEC11, COMP, COTL1, CP, CPB2, CPN1, CPN2, CRELD1, CRISP3, CROT, CRP, CRTAC1, CRYZ, CS, CSF1R, CSRP1, CST3, CST6, CSTB, CTSA, CTSB, CTSD, CTSV, CYB5A, CYB5R3, CYCS, CYRIB, DAP, DBI, DBNL, DCTN2, DCXR, DDT, DLD, DMKN, DNM1L, DNPEP, DOK2, DPEP2, DPP4, DPYS, DSC1, DSG1, DSG2, DSTN, DYNLL2, ECH1, ECHS1, ECI1, ECM1, EEF1A1, EEF1B2, EEF1D, EEF1G, EFEMP1, EHD1, EHD3, ENG, ENO1, ENO3, ENPP2, EPHX2, ERAP2, ERP29, ERP44, ESAM, EZR, F10, F11, F11R, F13B, F2, F5, F7, F9, FABP1, FABP5, FAH, FBLN1, FBLN5, FBP1, FBP2, FCGBP, FCGR3A, FCGR3B, FCN1, FCN2, FCN3, FERMT3, FETUB, FGB, FGG, FGL1, FGL2, FH, FHL1, FLNA, FLT4, FN1, FSTL1, FTL, FUCA1, GALNT2, GAPDH, GATM, GC, GDA, GDI2, GGH, GLIPR2, GLRX, GLUD1, GM2A, GNAQ, GNPTG, GOLM1, GOT1, GOT2, GP1BA, GP1BB, GP5, GPD1, GPI, GPNMB, GPT, GPX1, GPX3, GRN, GSN, GSS, GSTA1, GSTO1, GSTP1, GSTZ1, H2AC25, H6PD, HABP2, HADH, HBB, HBD, HGD, HGFAC, HIBADH, HK1, HLA-C, HMGCS2, HNRNPC, HP, HPD, HPRT1, HPX, HRG, HSP90AA1, HSP90AB1, HSP90B1, HSPA1B, HSPA5, HSPA8, HSPB1, HSPD1, HSPE1, HSPG2, HYOU1, ICAM1, ICAM2, ICAM3, IDH1, IGF2, IGF2R, IGFALS, IGFBP1, IGFBP2, IGFBP3, IGFBP4, IGFBP5, IGFBP6, IGFBP7, IL18BP, IL1R2, IL1RAP, IL33R, ILF2, ILK, INHBC, INPP5D, ISOC1, ITGA2, ITGB1, ITIH1, ITIH2, ITIH3, ITIH4, JCHAIN, JUP, KIT, KLKB1, KNG1, KRT1, KRT14, KRT16, KRT17, KRT5, KRT6A, KRTDAP, LAMP1, LAP3, LASP1, LBP, LCAT, LCN2, LCP1, LDHA, LDHB, LEP, LGALS3, LGALS3BP, LGALS7, LGALSL, LILRA3, LRP1, LTA4H, LTF, LUM, LYVE1, LYZ, MANF, MAPRE1, MAPRE2, MARCO, MASP1, MAT1A, MAT2B, MB, MBL2, MCAM, MDH1, MDH2, ME1, MERTK, MGAT1, MIF, MINPP1, MMP2, MMP9, MMRN2, MPIG6B, MPO, MPST, MRC1, MSN, MST1, MYL12B, MYL6, MYL9, NAMPT, NAP1L1, NCAM1, NEGR1, NEO1, NHERF1, NID1, NIT2, NME2, NRP1, NUCB1, NUDT5, OAF, OIT3, OLA1, OLFM1, OSMR, OTC, P4HB, PAPPA, PARK7, PCBD2, PCK2, PCOLCE, PCSK9, PCYOX1, PDIA3, PDIA4, PDIA5, PDIA6, PDLIM1, PDXP, PEBP1, PECAM1, PF4, PF4V1, PFN1, PGAM1, PGK1, PGLYRP2, PGM1, PIGR, PIP, PKM, PLA2G7, PLEK, PLG, PLS3, PLTP, PLXDC2, PNP, PON1, POSTN, PPBP, PPIA, PPIB, PPIF, PPP1R14A, PRDX1, PRDX3, PRDX5, PRDX6, PRG2, PRKCB, PRKCSH, PROC, PROS1, PRSS1, PRSS2, PSAP, PSAT1, PSG1, PSG11, PSG4, PSG9, PSMA1, PSMA2, PSMA3, PSMA4, PSMA5, PSMA6, PSMA7, PSMB1, PSMB2, PSMB3, PSMB4, PSMB5, PSMB6, PSMB7, PSMB9, PSME1, PSME2, PTGDS, PTGES3, PTGR1, PTPRJ, PTRHD1, PTX3, PVR, PYGB, PYGL, PZP, QDPR, QPRT, QSOX1, RAB11A, RAB1A, RAB27B, RAB35, RAB7A, RABL3, RAC2, RAD23A, RAN, RARRES2, RBP4, REG1A, REG1B, REG3A, RELN, RHOC, RIDA, RNASE4, ROCK2, RPLP2, RRBP1, S100A12, S100A14, S100A4, S100A6, S100A7, S100A8, S100A9, SAA1, SAA2, SAA4, SAR1A, SBSN, SCLY, SELENBP1, SELL, SELP, SEMA4B, SEPTIN11, SEPTIN6, SERPINA1, SERPINA10, SERPINA11, SERPINA3, SERPINA4, SERPINA5, SERPINA6, SERPINA7, SERPINB1, SERPINB4, SERPINB9, SERPINC1, SERPIND1, SERPINE1, SERPINF1, SERPINF2, SERPING1, SFN, SFTPB, SH3BGRL3, SHBG, SHMT1, SIRPB1, SKP1, SLC3A2, SLPI, SNAP23, SOD1, SOD2, SOD3, SORD, SPARC, SPARCL1, SPINK5, SPP1, SPTAN1, SRC, SRGN, STK10, STOM, SULT1A1, SUN3, SVEP1, TAGLN2, TALDO1, TCP1, TF, TFRC, TGFBI, TGM3, THBS1, THBS4, THOP1, TIMP1, TIMP2, TKFC, TKT, TMOD3, TNC, TNXB, TPI1, TPM1, TPM2, TPM3, TPM4, TXN, TYMP, UBA7, UBE2V2, UGP2, UPB1, USP14, VAPA, VASN, VASP, VCAM1, VCL, VCP, VSIG4, VTN, VWF, WARS1, WFDC2, XDH, XPNPEP3, YWHAB, YWHAE, YWHAG, YWHAH, YWHAZ, ZYX

Column: Table7.xlsx-D22_Table_S2_Proteome_other_FLU-Proteome_other_FLU_studies
Genes (19): CCL2, CCL3, CCL4, CXCL10, CXCL5, CXCL8, IFNG, IL10, IL12B, IL13, IL15, IL17A, IL2, IL2RA, IL6, IL9, MIF, TNF, TNFSF10

Column: Table9.xlsx-proteins_with_p_05_and_coef_06-Protein
Genes (583): A4GALT, ABHD10, ABHD14A, ACADVL, ACHE, ACP7, ACTN2, ACYP2, ADAM22, ADAM23, ADAMDEC1, ADAMTS1, ADAMTS13, ADAMTS6, ADAMTSL2, ADH7, AFM, AGRN, AK2, AKR1A1, AKR1B1, ALDH7A1, ALG2, ALKAL2, ANGPT4, ANGPTL4, ANTXR1, ANTXR2, AP2B1, APOA1, APOA4, APOBEC2, APOF, APOL2, ARHGAP36, ARID3C, ASAH1, ASGR1, ASRGL1, ATP1B1, ATP1B2, ATP5IF1, ATP5PF, AXIN2, B3GAT1, B4GALT1, B4GALT6, BCHE, BCL2, BCL2L1, BIK, BMP10, BMP4, BOLA3, BPNT2, BSG, C1QC, C1QL2, C1QTNF1, C1orf226, C1orf56, C9, CA10, CA11, CA6, CACNA2D3, CAMK2B, CAPG, CAPNS1, CAPS, CBLN1, CBLN2, CBLN4, CCDC107, CCL7, CCN1, CD1B, CD226, CD4, CDC42BPB, CDH5, CDON, CELF2, CETP, CFP, CGREF1, CHAD, CHCHD10, CHI3L1, CHL1, CIB1, CILP, CILP2, CLEC11A, CLEC3B, CLEC4C, CLEC7A, CLIC3, CLK2, CLPSL1, CLSTN3, CLTA, CNOT9, CNTN1, CNTN4, CNTN6, COA4, COL11A2, COL23A1, COMMD10, COX5A, CPQ, CPT1B, CR1, CR2, CRABP2, CRELD1, CRKL, CRP, CRTAC1, CSF1, CSRP3, CST3, CSTB, CTSD, CTSG, CTSV, CXCL10, CXCL13, CXCL14, CXCL16, CYB5R3, CYRIB, DBI, DCC, DCN, DDRGK1, DEFA3, DEPP1, DHFR, DLG2, DNASE1L2, DNER, DNM1L, DPY30, DUSP15, DUT, EDA2R, EDC4, EEF1G, EFHD2, EFNA1, EFNB3, EGFR, EHD2, EHMT2, EIF1, EIF3B, EIF3G, ELANE, ELK3, ENOX1, ENPP5, EPHA4, EPHA6, EPS15L1, ERH, ESM1, EWSR1, EZR, F8, FAM171A1, FAP, FBLN7, FCGR1A, FCRL1, FCRL4, FETUB, FGF5, FGF9, FGFBP1, FGL1, FKBP5, FLII, FLNA, FLT1, FLT4, FMOD, FSTL3, FTL, FTO, FUBP1, FURIN, G3BP1, G3BP2, GABARAP, GABARAPL1, GABBR2, GALNT14, GALNT16, GARS1, GBP1, GCHFR, GDF15, GDF9, GFER, GFRA1, GFRA3, GGA1, GHR, GHRL, GLUL, GOLM1, GPI, GPNMB, GPR37, GPT, GRN, GRPEL1, GSN, GZMK, H1-2, H2AC1, H2AC11, H2AC25, H2AZ1, H2BC12, H2BC21, H2BC26, H3C1, HAMP, HCLS1, HDGF, HEXB, HGF, HMOX2, HNMT, HNRNPA1, HNRNPA2B1, HORMAD2, HP, HPGDS, HRG, HS6ST2, HSP90AA1, HSP90AB1, HSP90B1, HSPA1A, HSPA1B, HSPA2, HSPA5, HSPA8, HSPA9, HSPD1, HSPE1, HTRA1, HTRA2, IAPP, ICAM2, IDH1, IDI1, IFIT3, IFNL1, IGDCC4, IGF1R, IGFBP2, IGFBP4, IGLL1, IL18, IL18BP, IL18R1, IL1RN, IL21R, IL22RA1, IL33R, IL36RN, ILF3, IMPA1, INA, INHA, IP6K2, ISG15, ISL1, ISLR2, ITIH3, KHDRBS2, KHSRP, KIT, KLK13, KLK6, KLK7, KLKB1, KMO, KNG1, L1CAM, LAP3, LBP, LCN2, LDHA, LDHB, LEFTY2, LGMN, LIFR, LILRA3, LILRA4, LIPN, LMNB2, LONP1, LPL, LRATD2, LRFN2, LRIG1, LRIG3, LRRC4C, LSM3, LST1, M1AP, MAFG, MANSC4, MAP2K4, MAP3K11, MAPK14, MAT2B, MATK, MB, MCL1, MDGA2, MDK, ME2, MED1, METAP1, MFRP, MLN, MME, MMP17, MMP19, MPO, MRC1, MRC2, MRPL12, MRPS14, MSI2, MSMP, MTRFR, MUCL1, MUTYH, MX1, MYBPC2, MYG1, MYL11, MYL3, MYL6B, MYL7, MZF1, NAAA, NAALAD2, NADK, NAGK, NAGPA, NAXE, NCAN, NDUFA2, NDUFV2, NECAP2, NEFL, NELFA, NID1, NIF3L1, NMI, NNMT, NPPA, NPTN, NTM, NTN1, NTRK2, NTS, NUCB1, NUCLEOLIN, NUDT16, NUDT21, NUDT5, NUDT9, NUP35, NXT1, OIT3, OMG, OPCML, OSBP, PABPC3, PABPC4, PALMD, PAPPA, PARVA, PCBD1, PCDH9, PCDHGA10, PCDHGA2, PCYOX1, PDE1A, PDIA4, PDIA6, PDK1, PDLIM3, PDLIM5, PFDN2, PGLYRP2, PGR, PLA2G12B, PLA2G2A, PLA2G5, PLA2G7, PLA2R1, PLOD3, PLXNA1, PLXNA4, PLXNC1, PMEL, PML, PNPT1, POR, PPA2, PPM1F, PPP1R10, PPT1, PRDX3, PRG3, PRKCQ, PRKCZ, PROC, PRSS2, PRTG, PRTN3, PRXL2A, PSD, PSMA2, PSPC1, PTGFRN, PTPRD, PUF60, PUS7, PYGL, PZP, QPCT, RAB27A, RAD51, RANBP3, RBBP4, RBFOX2, RBL2, RBM22, RBM23, RBM39, RBP2, REG1A, REG3A, RFC4, RNASE1, RNASE6, ROBO2, ROR1, RP9, RPL12, RPN1, RPS27A, RRBP1, RTP4, S100A12, S100A13, SAA1, SAA2, SAMD4B, SCO1, SCP2, SEC14L4, SEMA5B, SEPHS1, SERPINA4, SERPINA5, SERPINB3, SERPINB9, SFRP4, SHC1, SHMT1, SIGLEC11, SIGLEC14, SIRPA, SLBP, SLC26A7, SLPI, SMOC1, SNCG, SNRPA, SNRPG, SOD1, SOD2, SPINT1, SPP1, SRSF6, SRSF7, ST3GAL2, ST6GALNAC5, STARD10, STAT1, STAT3, STC1, STX12, STX4, STX8, SUB1, SULT2B1, SULT4A1, SUMF2, SUMO2, SVEP1, SYNCRIP, TAF15, TAGLN, TCEAL5, TCL1B, THAP11, THAP4, THBS4, TIMM8A, TIMP1, TLL1, TLR5, TMEM132D, TMPO, TMPRSS15, TMX3, TNFRSF1A, TNFRSF1B, TNFRSF8, TNFSF10, TNNI2, TNNT2, TNXB, TPM2, TPP1, TRA2B, TRADD, TSEN15, TSSC4, TTN, TWF2, TXNDC5, TXNL4A, TXNRD1, TYMP, UBE2E1, UBE2S, UBE2Z, UBQLN2, UBQLN4, UGDH, UGP2, UPP1, USP5, VAPA, VEGFC, VIM, VOPP1, VPS26A, VSIG4, VTI1B, VWA1, VWA2, VWF, WARS1, WDR5, WFDC2, WNT5B, XRCC4, XRCC6, YAP1, YBX1, YWHAB, YWHAG, YWHAH, YWHAQ, YWHAZ, ZBP1, ZNF230

Column: Table9.xlsx-proteins_with_p_05_and_coef_08-Protein
Genes (26): ADAM22, ADAMTSL2, CBLN4, CCN1, CETP, CLSTN3, CNTN1, CXCL10, GABARAP, GABARAPL1, H2AC1, H2AC25, H2BC12, H2BC26, IFNL1, IL18, IL33R, MAP3K11, MRC2, NTRK2, OIT3, PSPC1, SRSF6, TAF15, TNFRSF1B, VSIG4
